Source: Rummagene, which extracts columns of genes from supplementary tables. Genes are given as human symbols even where the study used another organism, and not in the table's order.

Genes (39): ALPK2, ARK2N, ARL6IP5, CCT5, CKAP4, CLPB, CRKL, CUTC, DHX8, FAT1, FGA, GPATCH2L, HEG1, HSP90AA1, ICE1, INPP5D, KANSL1, LBR, MAML3, MRPL36, NARF, PCF11, PCMTD2, PDGFC, PPP1R3B, PRAG1, PSMD7, RAB3GAP2, RPS24, SERINC1, SETD2, SNAP47, TANGO6, TOMM5, TRIM25, VCF1, YKT6, YTHDF3, ZNF281
Column: DataSheet1.pdf-0-Unnamed_0

Genes (47): AARS2, ADCY6, AGAP2, AKT2, BFAR, BRCA1, BUD23, C3orf18, C6orf47, CEP85L, COG8, CSF1, CSNK1G2, CUL4A, DDX19B, DDX23, DHCR7, DUSP16, EP300, FAT1, GUK1, HPS6, LMAN2L, LONP1, MCM3AP, MLXIP, NAA60, NCOA7, PCNX2, PHF20, PPM1F, PPP1R13B, RNF157, RPUSD4, RREB1, SCFD2, SDR39U1, SLC12A7, SLC27A4, SLC9D1, TAF5L, TMEM41A, TRAF4, TRMT10C, TUBB6, URGCP, ZACN
Column: DataSheet1.pdf-1-RPL3

Genes (48): ARFIP2, ATP6AP1, B3GNT4, BMF, CDYL, CLP1, CRAMP1, CTSB, CUL1, DCAF8, DNM2, EIF2AK1, FAF2, FAM171A1, FAM217B, FAM78A, FBXL12, HSPA14, IFIT5, INF2, KIF22, LDB1, LRP4, LURAP1L, MARCHF4, MRPL36, NCAPH2, NFKBIE, OGFR, PHRF1, PPP4R3B, PRRC2C, RBM22, RHNO1, RTL6, SEMA3C, SERTAD2, SHPK, SLC7A1, SQLE, SRGAP1, SYNRG, TASOR2, TATDN2, TMEM268, TUBB4B, VAC14, XBP1
Column: DataSheet1.pdf-2-EXT1

Genes (48): AHSA1, AIP, AKAP1, ANKS6, AP2B1, B4GALNT1, BDNF, BICD1, CA12, CBX8, CCDC71, CDK12, CFAP410, CNOT12, DYNC2I1, ERBIN, FASN, FLI1, FLNA, GDF11, GOLGA5, MAML2, MARCHF2, MTG2, NICN1, NOTCH1, PGBD5, PIK3CG, PTGER4, RAC1, RAI1, RBM6, REEP5, RSRC2, SH3BP4, SLAMF7, STK10, TBC1D22B, TFRC, TIMM8A, TMEM242, TNFAIP3, TRAK1, TRIM26, UBE2Q1, WIZ, ZCCHC8, ZNF784
Column: DataSheet1.pdf-3-ANKRD11

Genes (48): ABCC1, ABCF1, ABCF3, AMBRA1, ARID1B, ATG2B, ATXN7L3B, CAMKK1, CCDC88C, CHGB, CTTN, EIF3M, ERCC4, EXOC7, FASTKD4, GATA3, GTF3C4, HEXIM1, IRF2BPL, IRS2, KDM3B, MAST2, MID1, MRPS2, NCOA6, NRIP1, NUFIP2, PLXNB2, PPP2R2D, PURB, RAP2B, RBM33, RERE, RIOX2, RNF24, SAP130, SDF2, SLFN5, SMCR8, SNRPD2, SPECC1, SPSB3, UNC119, URB1, ZC3H12C, ZMYND8, ZNF317, ZNF445
Column: DataSheet1.pdf-4-DGCR2

Genes (47): ABCD4, ABRAXAS2, ANP32B, ARL4D, BCL9L, BRPF3, C1orf50, CCDC127, CENPB, CEP152, CLASP1, DDOST, EPM2AIP1, GSTP1, KIF3C, KMT2B, LRP12, METTL18, MSL1, MTCL1, MTCL3, NATD1, PASK, PEX26, PGBD2, PHLDB2, PIGQ, RAB8A, RERE, RXRA, SEC61A1, SMCR8, SMO, SSH1, TBL1X, TENM3, THAP3, TMEM185B, TRIP6, TUBGCP6, URB2, WDR81, ZBTB25, ZBTB4, ZBTB40, ZNF516, ZNF691
Column: DataSheet1.pdf-5-IST1

Genes (48): AAK1, ABR, AP3D1, APEX1, BCL9L, CCDC88C, CCNT1, CD28, CELSR2, CEP250, CHPF, FASTKD5, FBXO42, FDFT1, H2AC6, H2AX, HSP90AA1, KLHL18, MAP3K10, MRPS26, MSRB1, NCS1, PIK3R4, PTGFRN, RABAC1, RNF168, RTN4, SACK1H, SEMA4B, SKI, SLC38A10, SLX4, SOCS5, SPG11, SPG7, SRRM2, SURF6, TBC1D10B, TIPE1, TJP1, TRAT1, TUBGCP6, UBE3B, URB1, YTHDF1, ZMYND8, ZNF821, ZSCAN30
Column: DataSheet1.pdf-6-IPO8

Genes (44): ASXL1, CCDC47, COL5A1, COPS2, CYREN, DLG5, DTYMK, EGLN1, ENC1, ERBB2, FRS2, GEMIN4, KIAA0753, KLHL11, LATS1, MAP3K11, MFAP1, MT2A, NCDN, PDCD11, PDP2, PMAIP1, PPRC1, PPWD1, PTPN18, RALBP1, RNF14, SEC61A1, SHLD3, SLC25A43, SOCS4, SSH1, TADA2B, TMPPE, TNS3, TRAK2, TRIM28, VCPIP1, VPS18, YARS1, YWHAH, ZBTB1, ZNF146, ZNF649
Column: DataSheet1.pdf-7-LDLR

Genes (49): ABHD13, ABL1, AHNAK, ARPC5, CASKIN2, CCDC14, CCNF, CDK12, CHD1L, DDIT3, DHX36, EPAS1, ERC1, EXT1, FBXL19, FEM1B, FYCO1, GNAS, LDLR, LRWD1, LYRM2, MTMR4, NUAK2, PARP1, PEAK1, PEX13, PHACTR2, PHF20, PRICKLE3, PXMP2, RELA, REV1, RNF146, SEC22C, SETD1B, STX18, TEAD4, TENT5B, TNF, TRIO, WDR5, WNK3, XPC, ZBTB2, ZBTB25, ZC3H18, ZMIZ1, ZNF134, ZNF827
Column: DataSheet1.pdf-8-KLHL22

Genes (47): ANKRD17, BACH2, BOK, DDX24, EFL1, EPB41L1, EXT1, IDI1, JARID2, KEAP1, LARS2, LCORL, MAP3K8, NCOA2, NCOA6, NLGN2, NXT1, OBI1, OGT, PHF13, PIP5K1C, PRRC2B, RBM12, RBM48, SEC16A, SIPA1L3, SLC12A7, SLC16A1, SLC25A37, SMIM12, SNRK, SPTBN1, TBL1X, TCF20, TDP1, THAP4, THBS1, TPD52, TRRAP, TSHZ1, USP31, WEE1, ZBED6, ZBTB22, ZFP64, ZMIZ1, ZNF484
Column: DataSheet1.pdf-9-A4GALT

Genes (47): ADGRL2, ADNP2, CARD8, CCDC88A, CIZ1, COA4, DOLK, DSP, EED, EEF2, ELK4, ENTPD4, F2R, FOXJ3, G3BP2, H6PD, HLCS, IL6ST, KDM2B, LATS2, LNX2, MAML1, MED1, MPHOSPH10, MYO1C, NEU1, OSBPL2, PCDHAC2, PHLPP2, PRKD3, RBM43, RFX7, SDHAF1, SOX12, ST7, STAT5B, TMEM186, TNRC6C, TOR1B, TRIM13, UMPS, WASF2, ZNF264, ZNF496, ZNF566, ZNF827, ZZZ3
Column: DataSheet1.pdf-10-ATP8A1

Genes (45): AHDC1, AMMECR1L, BUD13, CCNL2, CD14, CHST3, CHSY1, CHTOP, CLCN7, DHCR24, DHTKD1, DNMBP, DUSP6, EFNB2, EIF1, EPM2AIP1, FAM13A, FANCE, FAT1, FEM1C, FOXK2, GCNT4, IGF1R, KANSL3, KMT2C, LRRN3, MAGED1, MKI67, MLXIP, MYH9, PGPEP1, PMM2, POGZ, PUM1, SCD, SETD6, SF3B1, SLC7A2, STIL, TOR1AIP2, TPD52L2, UBE2V1, ZDHHC3, ZFP36L1, ZNFX1
Column: DataSheet1.pdf-11-RAB39B

Genes (48): ABL1, ARHGAP35, CCDC66, CHD7, CHML, CIZ1, CPT2, DHRS7B, DIRAS1, EMP2, ERRFI1, FASTKD1, FBXO31, FZD8, GOLGA3, HPCAL1, KCTD12, LRRFIP2, MLLT1, MNX1, MSH6, MSL1, NCKAP5L, NKRF, NR5A2, NXT1, OGT, PRPF31, PUS7, PXDN, RHOA, RIC1, RIPK1, RPRD2, RPUSD2, SEC16A, SETD5, SFPQ, SPOCK2, TECPR2, TNFRSF21, TRIM13, TUBB, TUG1, VEZT, WDR82, ZNF133, ZNF609
Column: DataSheet1.pdf-12-ZADH2

Genes (47): ANKRD11, ANKRD50, ATXN7L3B, BDKRB2, BORCS6, CERK, DAPK3, DNAJB1, FAM13A, FAXC, GON7, GUCD1, HARBI1, ICMT, KBTBD4, KCTD2, KCTD3, KLF6, MAML3, MINPP1, MTFR1, NFATC3, OSGIN2, PCNX1, PPARA, PPP1R7, RPUSD2, S1PR5, SACK1D, SALL3, SCAF11, SLC12A6, SLC25A24, SLC26A2, SLC67A2, SMAD3, SP4, SRCAP, SREK1, TASOR, TRMT2A, TSC22D1, UPF2, YLPM1, ZMYM2, ZNF607, ZNF691
Column: DataSheet1.pdf-13-B3GALNT2

Genes (48): ABCC1, ADAR, ADCY9, ARID5B, ASB6, AVL9, BLTP1, BTBD7, DMKN, FAM53B, FJX1, FKRP, FOXF2, FOXP2, GPR75, GPRIN1, GSPT1, INCENP, KMT2C, LACTB, LARS2, MAGI3, MRPL50, NFS1, NOP2, NSD1, PHB2, POLR1D, PRPSAP1, QKI, RNF24, ROCK2, SDF2, SETD5, SLC20A2, SNRNP35, STIMATE, TBC1D20, TBC1D8, TLN2, TOR1AIP2, TRIM32, ZBTB18, ZBTB21, ZCCHC8, ZNF148, ZNF419, ZNF79
Column: DataSheet1.pdf-14-PTP4A1

Genes (48): ADAR, ARHGAP12, AZI2, CAVIN1, CHPF, COQ5, DSG2, DUSP16, EDEM3, EEF2, EOMES, EPS8, EVC, FBXL3, KAT6A, MNX1, MRPL16, MRPS21, MSRB1, MYH9, PAFAH2, PALB2, PCNT, PHYKPL, PLAAT4, POGK, POLDIP2, PRPF4, PRR14L, PRRC2B, PRRC2C, RBFA, RIN3, SAMD9L, SCAF11, SEMA3C, SH3PXD2B, SIPA1L1, SRRD, SS18L1, SVIL, TFAP2C, TLCD3A, TNRC18, TRAF1, TRRAP, ZNF101, ZNF608
Column: DataSheet1.pdf-15-LHFPL2

Genes (44): ALCAM, ALPI, ATP10A, ATXN7L3B, CCDC71, DDX21, DDX28, DHX36, DNAAF5, DNAJB12, ELK3, FOXM1, H6PD, HASPIN, HAUS3, IRS4, JUNB, KCNAB2, KDM3B, KLF9, KLHL22, LMF2, LSG1, MAP4, NSMCE3, PFKFB3, PGM1, PHIP, RBM6, SCARA3, SDF2, SERTAD2, SHOC2, SLAMF7, SMG6, SRSF4, USP42, WTAP, ZBTB21, ZFYVE9, ZNF148, ZNF182, ZNF281, ZNF609
Column: DataSheet1.pdf-16-COQ6

Genes (20): ADGRG6, AFF1, ASB8, BSG, C21orf58, COX11, DDX39B, FBXL18, FILIP1, KNOP1, METTL1, MEX3D, MFSD8, MYCBP2, NR1D2, RSL1D1, RUNDC1, SACK1G, TMEM154, ZNF668
Column: DataSheet1.pdf-17-ICE1

Genes (19): BUB3, CCDC93, CD2BP2, EOMES, F2R, HARS2, KIAA2013, LIG3, MPHOSPH10, PGPEP1, PHLPP2, PLEC, RILPL2, RPUSD2, SETBP1, SPATA2, TNS4, YY1, ZBTB14
Column: DataSheet1.pdf-18-Unnamed_1

Genes (48): ABHD13, ABHD5, ABRAXAS2, ARF3, ATP10A, CD14, CEP250, CFAP97, CSTB, DENND5A, DNAJB12, DNAJC3, ELOA, ERCC6L, EXOC7, FOSL2, FOXK2, GDI2, HLA-B, IFNGR1, MBD3, MCL1, NFE2L1, NR1D2, NXPE3, PARP14, PELO, PRRC2C, RAB11FIP1, RBM12B, RGS2, RIN3, RNF24, RTN4, RUSC2, SASH3, SLX4, SP1, SPTLC2, TENM3, TNFAIP3, TNFRSF10B, TNRC6A, TOR1A, TRIM52, VSIR, YTHDF3, ZBTB21
Column: DataSheet1.pdf-19-KIAA0754

Genes (48): ADAM10, ADAR, AMIGO2, AMMECR1L, ARPC5, BOD1L1, CCDC88B, CCNJL, CHML, CLN5, COQ6, CSNK1D, DHX36, DTL, EHBP1L1, FGL2, JPT1, KCNAB2, KHNYN, KIF20A, LBR, LCP1, MAEA, MAP7D3, MCL1, NONO, PCNT, PRMT2IP, PSAP, QSOX2, RAB11FIP1, RESF1, RTN3, SIPA1L1, TASOR, TBC1D20, TLR2, TMEM120B, TSC22D2, TSR3, TUBB, TUG1, USP4, VCAN, VCF1, WIPF2, ZBTB11, ZNFX1
Column: DataSheet1.pdf-20-MEGF8

Genes (42): ABCF1, ABHD13, ADAR, ADCY9, ARHGAP12, ATP2B1, CDC25A, CDC50A, CDK13, CHMP1B, DHCR24, EBLN2, EIF2S3, EVC, FEM1B, GAB2, GFOD2, KHNYN, LITAF, MANSC1, MAP4, MCL1, MRPS14, MXD4, NDE1, NR5A2, OAS2, PPIF, PTPRC, RCOR3, SOS2, SPEN, SS18L1, TAGLN2, TIMM23, TIPE1, TMEM154, TRAM2, TRIM32, TRMT2A, ZC3H11A, ZNF329
Column: DataSheet1.pdf-21-CCDC80

Genes (44): ABCC1, ABTB3, ADAR, ALCAM, ASB8, AZI2, BTBD7, C21orf58, CKAP4, COLEC12, DDX28, DDX39B, FILIP1, FOXP2, GPX8, JMJD8, KCNK5, LEO1, LMF2, LPAR6, LRRN3, MANBA, METTL21A, MOGS, MYCBP2, PCNT, PIK3CG, PLK1, PYCR1, RACK1, RUNDC1, SART3, SOS2, TJP1, TMED1, TOP2A, TTI1, TUBA1B, UGGT1, VIM, WDR26, XRCC2, ZNF148, ZNF451
Column: DataSheet1.pdf-22-FAS

Genes (8): AFF1, CNTN1, CUX1, FCSK, KNOP1, METTL1, MTMR12, RPTOR
Column: DataSheet1.pdf-23-FAM83G

Genes (24): ATP6AP1, CDYL, CUL1, DNM2, EP300, EXT1, FAM217B, FAM78A, FBXL12, FLI1, KIF22, MLXIP, MRPL36, NFKBIE, PRRC2C, RHNO1, SEMA3C, SHPK, SLC7A1, SQLE, SRGAP1, TUBB4B, VAC14, XBP1
Column: DataSheet1.pdf-25-CSF1

Genes (26): AHSA1, AIP, AKAP1, ANKS6, CA12, CBX8, DUSP1, EIF3M, GDF11, KDM3B, MTG2, NICN1, NOTCH1, PIK3CG, RAC1, RAI1, REEP5, RSRC2, SLAMF7, SMCR8, SNRPD2, STK10, TNFAIP3, TRIM26, UNC119, WIZ
Column: DataSheet1.pdf-80-TIMM8A

Genes (26): ABCF1, ATG2B, CAMKK1, CCDC88C, CTTN, DDOST, FASTKD4, GATA3, GTF3C4, IRF2BPL, IRS2, MSL1, NCOA6, NUFIP2, PLXNB2, PPP2R2D, RAP2B, RBM33, RNF24, SAP130, SPECC1, TBL1X, ZBTB4, ZMYND8, ZNF445, ZNF516
Column: DataSheet1.pdf-135-SDF2

Genes (24): ANP32B, APEX1, BCL9L, CCNT1, CELSR2, CENPB, CLASP1, GSTP1, KIF3C, KLHL18, MSRB1, MTCL1, NCS1, PASK, SKI, SMCR8, SSH1, URB2, WDR81, YTHDF1, ZBTB25, ZBTB40, ZMYND8, ZNF691
Column: DataSheet1.pdf-190-PEX26

Genes (27): ATP8A1, BOK, DDX24, ELK4, EXT1, IDI1, JARID2, LARS2, MAP3K8, NCOA2, NXT1, OGT, RBM12, RFX7, SEC16A, SLC12A7, SNRK, TBL1X, TCF20, TDP1, THAP4, TICAM1, TPD52, TRRAP, WEE1, ZBED6, ZFP64
Column: DataSheet1.pdf-247-THBS1

Genes (25): CARD8, CHSY1, CIZ1, COA4, DOLK, EEF2, EIF1, ENTPD4, FAM13A, FANCE, H6PD, KDM2B, KMT2C, MAGED1, MAML1, MYH9, OSBPL2, SDHAF1, SOX12, STAT5B, TMEM186, TOR1B, TRIM13, ZNF496, ZNF566
Column: DataSheet1.pdf-302-LNX2

Genes (26): AHDC1, CCNL2, CHD7, CHML, CIZ1, DHTKD1, DNMBP, DUSP6, ERRFI1, FBXO31, FEM1C, IGF1R, MSH6, NKRF, NXT1, OGT, POGZ, PRPF31, PTGR3, RPUSD2, SEC16A, SF3B1, TECPR2, TPD52L2, TRIM13, ZNFX1
Column: DataSheet1.pdf-357-MLXIP

Genes (26): ADAR, EDEM3, EEF2, FBXL3, IKZF3, KAT6A, LSG1, MRPL16, MSRB1, MYH9, PFKFB3, PHYKPL, POGK, PRRC2C, RIN3, SCAF11, SEMA3C, SIPA1L1, SRRD, SS18L1, SVIL, TNRC18, TRAF1, TRRAP, ZNF101, ZNF608
Column: DataSheet1.pdf-414-RBFA

Genes (24): ASB8, ATP10A, C21orf58, DDX21, DDX28, DNAAF5, DNAJB12, ELK3, FBXL18, JUNB, KCNAB2, KDM3B, KLF9, NSMCE3, PGM1, PHIP, PPM1B, SDF2, SHOC2, SLAMF7, WTAP, ZNF148, ZNF182, ZNF281
Column: DataSheet1.pdf-469-H6PD

Genes (21): ALPK2, ARK2N, BSG, CKAP4, COX11, CUTC, DDX39B, INPP5D, KANSL1, KNOP1, LBR, MEX3D, MRPL36, PPP1R3B, RSL1D1, SACK1G, TOMM5, TRIM25, YTHDF3, ZNF281, ZNF668
Column: DataSheet1.pdf-524-TMEM154

Genes (17): ABRAXAS2, BUB3, CDC25A, CHMP1B, ERCC6L, EXOC7, KIF20A, LIG3, MAEA, MAP4, NDE1, PELO, PLEC, PLK1, TOP2A, TUBA1B, TUBB
Column: DataSheet1.pdf-576-GO_0051301

Paper: PMC12178860
